Paper: PMC13681612
Gene lists read by software from the paper's tables and supplementary files (Rummagene). Names were converted to human gene symbols, whatever the organism studied; row order is not kept.

Column: mmc1.xlsx-Table_S1-Unnamed_4
Genes (10): KRT1, KRT10, KRT14, KRT15, KRT17, KRT20, KRT24, KRT25, KRT27, KRT38
